Paper: PMC11989999
Gene lists read by software from the paper's tables and supplementary files (Rummagene). Names were converted to human gene symbols, whatever the organism studied; row order is not kept.

Column: ijms-26-03356.nxml-Table_3-Antibody
Genes (5): SLC9A3, PTPN2, TFRC, SLC40A1, FTH1
